Paper: PMC13782132
Gene lists read by software from the paper's tables and supplementary files (Rummagene). Names were converted to human gene symbols, whatever the organism studied; row order is not kept.

Column: LIO2-11-e70628-s001.docx-1-Biomarker
Genes (10): RNASE3 IL10 TRPV1 IL5 IL17F IL22 IL6 IL4 EGF IL13
